Paper: PMC11541068
Source: Rummagene, which extracts columns of genes from supplementary tables. Genes are given as human symbols even where the study used another organism, and not in the table's order.

Column: 12672_2024_1519_MOESM3_ESM.xlsx-Sheet1-The_100_most_relevant_genes_for_NEK2_were_obtained_from_the_GEPIA2_database
Genes (100): AURKA OIP5 CIP2A KIF11 TPX2 FANCI CENPH KPNA2 PBK NCAPG CDCA5 INTS7 IQGAP3 EXO1 NCAPH TROAP AUNIP CENPI CHEK1 CCNB1 MCM10 KIF23 ZWINT TIMELESS CENPL BUB1B CENPE ZWILCH MAD2L1 GMPS CKS1B FIRRM SPC25 DIAPH3 CEP55 SASS6 RAD51AP1 CDCA8 NCAPG2 PLK4 TTK PLK1 CENPU HROB NDC80 DBF4 DEPDC1 NUSAP1 KIF14 MELK MTFR2 POC1A CDCA3 CHAF1B KIF4A DLGAP5 CDK1 STIL ASPM KIFC1 LRR1 HJURP CENPF KIF20A MCM6 LIN9 BUB1 PARPBP HASPIN GINS1 KIF18A CCNA2 CDC25C CCNB2 RUMY1 RACGAP1 FANCD2 KIF15 DTL EZH2 ASF1B UBE2T SGO1 SPDL1 SGO2 NUF2 SKA1 RUMY4 KIF20B GTSE1 KIF2C DSN1 HMMR ORC6 CKAP2L CKS2 PRC1 MIS18A RAD51 CCNF
